Paper: PMC7515529
Source: Rummagene, which extracts columns of genes from supplementary tables. Genes are given as human symbols even where the study used another organism, and not in the table's order.

Column: KCBT_21_1762419.nxml--Ensembl_ID; KCBT_21_1762419.nxml--Gene_symbol
Caption: Cox regression analysis was then performed, with 9 of these mRNAs (as shown in **Table 3**)  Overall information of 9 prognostic mRNAs associated with OS in CRC patientAOC1UCNMTUS1CDC20SNCBMAT1ATUBB2BGABRA4ALPP
Genes (9): ALPP AOC1 CDC20 GABRA4 MAT1A MTUS1 SNCB TUBB2B UCN
